Paper: PMC10694244
Source: Rummagene, which extracts columns of genes from supplementary tables. Genes are given as human symbols even where the study used another organism, and not in the table's order.

Column: fimmu-14-1277582.nxml--Human_Gene
Caption: correlation between SCGB1A1 and BPIFA1 bronchial gene expression with meta-analysis significance of p=2.9x10-4 (rho=0.19) (**Table 2**)  Correlation of mRNA expression levels of eight antimicrobial genes with CC16 in bronchial epithelial cells in SARPP valueSCGB1A1BPIFA1BPIFB1TFLTFSCGB3A2SFTPBSFTPDLYZ
Genes (10): LYZ SFTPD SFTPB OCA2 BPIFA1 LTF SCGB1A1 SCGB3A2 BPIFB1 TF
